Paper: PMC8608348
Source: Rummagene, which extracts columns of genes from supplementary tables. Genes are given as human symbols even where the study used another organism, and not in the table's order.

Column: pone.0260450.s004.docx-0-Gene
Caption: found associations of ALI-related core genes/proteins with nonmalignant chronic lung diseases were summarized in **S2 Table**  Association of ALI-related core genes with chronic lung pathology in human.(DOCX)  Click here for additional data file
Genes (17): TNC, CXCL13, SOCS3, TIMP1, MMP8, THBS1, IFI44, LRG1, CAT, RSAD2, ELN, SERPINE1, CCL2, SERPINA3, IL6, ADAM8, PLAUR
